Paper: PMC12151030
Gene lists read by software from the paper's tables and supplementary files (Rummagene). Names were converted to human gene symbols, whatever the organism studied; row order is not kept.

Column: cm9-138-1313.nxml-Table_1-Types_of_targets
Genes (12): EPHB2 FZD10 HLF KPNA3 KRT19 LCN2 METTL3 MUC15 POSTN SLC12A5 VRK2 YTHDF1
